Paper: PMC12207724
Source: Rummagene, which extracts columns of genes from supplementary tables. Genes are given as human symbols even where the study used another organism, and not in the table's order.

Column: Supplementary_Data2.pdf-0-Gene
Genes (7): MYO7A, KRT36, SERPINH1, UGT1A1, TECPR1, CHRNE, MYH13
